Source: Rummagene, which extracts columns of genes from supplementary tables. Genes are given as human symbols even where the study used another organism, and not in the table's order.

Genes (8): IL2RA, JUN, ANAPC7, CREBBP, IL1R1, ADCY9, DLG1, BCL2L1
Column: ACEL-22-e13841-s002.pdf-88-Unnamed_1
Caption: 2007. Functional enrichment and pathway analyses were performed using Advaita Bio's iPathway Guide (Appendix **S2**)  Appendix S2:iPathwayGuide Pathway Analyses  Click here for additional data file

Genes (8): NT5DC1, RSAD1, B4GALT7, NIT1, MEPCE, VPS18, HDC, NEDD4L
Column: ACEL-22-e13841-s002.pdf-471-Unnamed_1
Caption: 2007. Functional enrichment and pathway analyses were performed using Advaita Bio's iPathway Guide (Appendix **S2**)  Appendix S2:iPathwayGuide Pathway Analyses  Click here for additional data file

Genes (9): ZBED4, TAF13, LCN2, EPB41L2, VPS39, B4GALT7, MYBBP1A, RSAD1, WSB2
Column: ACEL-22-e13841-s002.pdf-472-Unnamed_1
Caption: 2007. Functional enrichment and pathway analyses were performed using Advaita Bio's iPathway Guide (Appendix **S2**)  Appendix S2:iPathwayGuide Pathway Analyses  Click here for additional data file

Genes (12): DCPS, CYBRD1, HAT1, DR1, HDIP1, CYTH3, SCOC, DHX40, NAA15, TENM1, AK3, CD28
Column: ACEL-22-e13841-s002.pdf-474-RYK
Caption: 2007. Functional enrichment and pathway analyses were performed using Advaita Bio's iPathway Guide (Appendix **S2**)  Appendix S2:iPathwayGuide Pathway Analyses  Click here for additional data file

Genes (15): ELL2, BNC2, ADGRL1, PAOX, HS2ST1, KLF4, OSGIN2, LMAN2L, TSLIG2, PGM1, ANKRD52, MTA2, PARP8, RRAS, RCAN1
Column: ACEL-22-e13841-s002.pdf-474-EHD4
Caption: 2007. Functional enrichment and pathway analyses were performed using Advaita Bio's iPathway Guide (Appendix **S2**)  Appendix S2:iPathwayGuide Pathway Analyses  Click here for additional data file

Genes (11): DCUN1D1, SP3, DRC9, MAP3K12, SCLT1, ELL2, SRSF7, SH3BGRL2, BTRC, APEX1, CCND2
Column: ACEL-22-e13841-s002.pdf-476-TTC37
Caption: 2007. Functional enrichment and pathway analyses were performed using Advaita Bio's iPathway Guide (Appendix **S2**)  Appendix S2:iPathwayGuide Pathway Analyses  Click here for additional data file

Genes (8): KNTC1, NUP43, U2AF2, NUP160, KPNA2, SRSF6, NUP37, RPS27
Column: ACEL-22-e13841-s002.pdf-478-DYNLL1
Caption: 2007. Functional enrichment and pathway analyses were performed using Advaita Bio's iPathway Guide (Appendix **S2**)  Appendix S2:iPathwayGuide Pathway Analyses  Click here for additional data file

Genes (13): NUP133, NUP88, POLDIP3, NDE1, MIS12, GEMIN7, U2AF2, NDC1, B9D2, GEMIN8, AAAS, KNTC1, NUP37
Column: ACEL-22-e13841-s002.pdf-479-THOC5
Caption: 2007. Functional enrichment and pathway analyses were performed using Advaita Bio's iPathway Guide (Appendix **S2**)  Appendix S2:iPathwayGuide Pathway Analyses  Click here for additional data file

Genes (15): B9D2, AAAS, NDE1, MIS12, DYNLL1, NDC1, RPS27, NUP133, KNTC1, POLDIP3, NUP37, NUP43, GEMIN8, GEMIN7, SRSF6
Column: ACEL-22-e13841-s002.pdf-479-THOC5_1
Caption: 2007. Functional enrichment and pathway analyses were performed using Advaita Bio's iPathway Guide (Appendix **S2**)  Appendix S2:iPathwayGuide Pathway Analyses  Click here for additional data file

Genes (5): COMMD2, RBX1, SKP2, COMMD3, CCDC22
Column: ACEL-22-e13841-s002.pdf-480-Upstream_Regulator_u
Caption: 2007. Functional enrichment and pathway analyses were performed using Advaita Bio's iPathway Guide (Appendix **S2**)  Appendix S2:iPathwayGuide Pathway Analyses  Click here for additional data file

Genes (11): COMMD4, RPS27A, DCUN1D5, ELOC, CUL1, BTRC, COMMD6, FBXO4, COMMD5, FBXO21, FBXL3
Column: ACEL-22-e13841-s002.pdf-488-FBXO22
Caption: 2007. Functional enrichment and pathway analyses were performed using Advaita Bio's iPathway Guide (Appendix **S2**)  Appendix S2:iPathwayGuide Pathway Analyses  Click here for additional data file

Genes (14): FBXO22, FBXO11, COMMD9, FBXL3, COMMD4, DCUN1D5, FBXO21, CUL1, COMMD6, COMMD5, FBXO4, LMO7, DCUN1D1, BTRC
Column: ACEL-22-e13841-s002.pdf-488-TP53
Caption: 2007. Functional enrichment and pathway analyses were performed using Advaita Bio's iPathway Guide (Appendix **S2**)  Appendix S2:iPathwayGuide Pathway Analyses  Click here for additional data file

Paper: PMC10265161
